Source: Rummagene, which extracts columns of genes from supplementary tables. Genes are given as human symbols even where the study used another organism, and not in the table's order.

Genes (10): MYC, EIF2AK2, ATR, FOS, UBE2N, EZH2, CLDN1, TLR4, ARMC8, STAT3
Column: etm-27-06-12550.nxml-Table_I-Targeted_molecules

Paper: PMC11097301
